Paper: PMC13599365
Source: Rummagene, which extracts columns of genes from supplementary tables. Genes are given as human symbols even where the study used another organism, and not in the table's order.

Column: v1.xml-Table_2-Gene
Genes (8): NR1H3, GPX1, CCND1, RASSF1, CDKN1A, HIF3A, JUND, KEAP1
